Source: Rummagene, which extracts columns of genes from supplementary tables. Genes are given as human symbols even where the study used another organism, and not in the table's order.

Genes (16): UGGT2, SOX13, NOL10, RAD23B, PTK2, CSPP1, IFFO1, FAM120B, TADA2A, GARIN1A, ALDH1A2, FLI1, EIF3I, CSNK1G1, LAPTM4A, ZFR
Column: 12935_2019_Article_995.nxml--Host_gene
Caption: The whole work was visualized in Fig. **1**  Top 20 of differential expression circRNAsALDH1A2SOX13NOL10TADA2AFAM120BIFFO1RAD23BZFRRPPH1CSPP1LAPTM4AFAM71F2UGGT2CSNK1G1FLI1EIF3IPTK2

Paper: PMC6829842
